Paper: PMC7919195
Gene lists read by software from the paper's tables and supplementary files (Rummagene). Names were converted to human gene symbols, whatever the organism studied; row order is not kept.

Column: Table1_v1.DOCX-2-Common_name
Caption: Click here for additional data file
Genes (23): RORC HTR6 HTR2A VEGFA HTR1B HTR2B ADRA1D ADRA1A HTR2C PTAFR FGF2 ADRA2B ADRA2A DRD3 FGF1 EPHX2 ADORA3 SLC5A2 ADRA2C SLC5A1 CYP2D6 VDR ADORA1
